Paper: PMC7230842
Gene lists read by software from the paper's tables and supplementary files (Rummagene). Names were converted to human gene symbols, whatever the organism studied; row order is not kept.

Column: genes-11-00357.nxml--Reference
Caption: As a result of the review, we compiled a list of 34 genes (**Table 8**)  List of genes and polymorphisms responsible for eating preferencesnorm /mut[2]rs1042713TCF7L2rs7903146FABP2PPARGCETPADRB3ApoA5rs3135506LEPRApoET/Trs7412[36]MCM6[40]rs12934922rs119478057ALPLNBPF3MTHFRFUT2VDRGCFADS1[119]TAS2R38CD36ADD1CYP11B2[122]GSTP1CYP1A2[99]MC4RDRD2[124]ALDH2CHRNA5CHRNA3
Genes (25): ADD1, ADRB3, ALDH2, ALPL, CD36, CETP, CHRNA3, CHRNA5, CYP11B2, CYP1A2, DRD2, FABP2, FADS1, FUT2, GC, GSTP1, LEPR, MC4R, MCM6, MTHFR, NBPF3, PPARG, TAS2R38, TCF7L2, VDR
